Source: Rummagene, which extracts columns of genes from supplementary tables. Genes are given as human symbols even where the study used another organism, and not in the table's order.

Genes (2222): CCKBR, FHL2, ZNF280D, ELP6, CCSAP, ZNF529, APBA1, CREB5, CCN5, ATP10B, VPS37A, LRRFIP2, BTG1, SST, FAM177B, PALLD, BTRC, RPL22L1, SNX9, HLA-A, JPH1, GBF1, GADD45A, IER3, STAT5A, TMPPE, PTHLH, CPNE8, NR1H3, MSH2, BIRC3, MAGI3, TRIM66, SCHIP1, AGFG2, H2AC25, TCIM, RNF216, IL1R1, TBC1D14, CMA1, ETS1, VSIR, NFATC1, KANSL1L, SYNJ2, KRT7, TENM1, QDPR, TSC1, EIF4ENIF1, PHLPP2, PRAG1, PELI2, MTMR6, ERICH5, SH3PXD2A, GHDC, MX1, GLIS3, ABCA9, SH3BGRL2, SLC5A6, EPPK1, FUCA2, SGPP2, GOLM2, IFIT3, MSI2, KREMEN1, EXOC4, TSPAN1, USP54, CXXC5, ARF3, GOLT1B, PCDH19, TNIP1, SPP1, NEDD4L, PABPC4, AMIGO1, HADHB, TENT5A, SCIN, PKHD1, CRACDL, CDH13, ALCAM, MISFA, CYP7A1, DAPK3, RHEB, CCN2, C11orf24, EGFL6, PDE8A, STX3, ZNF202, WNT7A, AK6, SEC61B, CDH20, RAN, PARD6B, GLYAT, BMPR1B, ANO9, GINM1, CALML4, HINT3, NUP50, SRPK1, AASS, GUCY1B1, SCN3B, SLC28A2, BCL2L10, ZSWIM6, LPL, SYNM, PAWR, STOX2, KCNE3, SPOCK2, TTK, CNOT2, EMB, GNPTAB, MUC16, TUBA4A, TMA16, TMOD1, H6PD, CDIN1, CP, EZR, SMAD3, ZNF483, HIVEP1, MCMBP, BUB1, AKT2, KLHL14, SEMA6C, RHOBTB3, UBE2C, ANKRD39, MRPS26, CAMK1D, HDDC2, ZFR, LETM1, LRRFIP1, MBOAT1, TET3, OAT, PLK3, TSPAN13, TAGLN2, TEAD4, ZFYVE1, SNRNP40, GALT, MPZL3, CEP120, NEDD9, ABLIM1, SMIM22, SLC18B1, RNASE4, PPP1R21, RAPGEF1, CDH16, DNMT3A, SLC35F3, CSRNP1, RDH10, ZNF398, CCNI, B3GNT2, PPM1D, ID1, HSD17B11, KLHDC10, CUL7, MORC4, RXFP1, BLTP1, HOXB3, NELL2, ABCG2, PHYHIPL, LRIG3, TMEM170A, LRP5, FMOD, GCSH, KIF26B, TP53INP2, ATP13A1, PTPDC1, CASP8, FUT4, CNTN3, NOS1, DDX24, ECH1, PHYH, RRBP1, IFITM1, PLXNB1, VWA8, ATP6V1A, ZFP36L2, INO80D, NUDT19, ZNF512B, COL13A1, APLF, ALDH2, PRMT6, TSPAN7, FAM13A, PLOD2, RASSF3, FGF18, CTXND1, PEF1, RAB23, MIPOL1, IFNGR2, CYP1B1, GFPT1, HECTD4, MCM10, OCLN, ETFDH, LGI2, TUBA1B, MAPKAPK2, SMPD3, HBA2, PLP2, ACTMAP, FYCO1, ZNF646, HSPA13, PTPN13, MCUR1, GMPPB, NAV1, SDK1, ST3GAL6, TPP1, NRP2, NSUN3, COL7A1, SERTAD4, NANP, PTPN1, DNM3, ARID5B, ACE, DEPDC1, GPRC5B, KBTBD3, ARHGEF16, PCP4, CRELD2, ATP6V0D2, CCDC171, CALM2, SLC22A5, GSAP, HBB, SCUBE2, ZNF395, PLA2G15, ARHGAP6, ZBTB26, HSPH1, LHFPL3, NBEAL1, TBCK, CYB561D1, ILDR1, ABHD2, GMIP, VPS13A, IFT122, ZFTA, PITPNC1, SEC61G, SUFU, HSP90AA1, BORCS7, MYBL2, CYP4F22, FAM53B, KDELR3, MGAT4A, NUDT17, TSPYL4, MCFD2, MSLN, CTSH, DBI, FERMT1, SLC44A4, PAPOLG, ARID5A, FOXQ1, INPP1, PAXBP1, YBX3, FAM167A, GPAT4, MAP7, PPM1B, TP53I3, PIGB, DOP1B, CEP41, SERTAD2, GLRX2, IFI44L, TESK1, PKP2, ZNF711, TESK2, NHS, SFTA2, ZNF599, RPL36AL, PNPLA8, NFKBIE, TMEM87B, TUT4, ZBTB46, PLPP3, NXNL2, STX18, SLC8A1, CH25H, DIPK1A, NRCAM, ALG13, NAALADL2, ZDHHC2, CYP2J2, GSPT2, TLCD4, MSMO1, SLC5A1, LRP2, BACE2, RCHY1, IPPK, CNNM4, NEO1, CUL5, CARF, ALPK2, AVPI1, ATP1B1, NFXL1, BMAL2, MEIOB, PGLYRP3, CCT6B, ZNF467, CDK5R1, COPE, SAR1B, PECR, CD38, IDI1, EPB41L4B, RORB, HSD11B1, RNF114, SPCS1, MRPL3, ELOVL1, S100A1, GYG2, RIPOR2, TMEM14A, SEMA6D, RGL1, RNF157, SH3KBP1, WFDC1, BAZ1A, ARG2, PLCD3, NUS1, NRF1, MTMR1, LACTB2, EIF3I, MCCC2, SUMO1, RAP2A, CENPK, DIAPH3, SESTD1, ELL2, PPM1H, ALDH6A1, PTPRR, WNT5A, ZNF33B, SKAP2, AGTPBP1, PDHB, KCNJ5, DNASE2, NTNG1, DECR2, PRR15, KRTAP1-5, RASEF, FERMT2, PPL, GOLM1, EIF3L, RAB4A, MAP3K21, VAMP4, MYH14, ACSL5, FRMD4A, SLC45A4, TRAF5, PLCH1, STC1, PARPBP, DAB2IP, CAPN8, CNOT1, SLC1A5, SCNN1D, CAPG, RRAS, DENND3, CEBPB, SPOCK1, SLC45A2, UBB, HIF1A, MYRFL, DNAJC12, MTCL1, ATP8A1, BCAT2, RAD51B, DFFA, ANKRD13C, ACSF2, PDZK1IP1, ZYX, GLB1, TACC2, CRYBG3, ID2, CHRNA7, WDR72, CACYBP, PARP8, IMPG2, SELENOW, UGT8, SAXO6, GULP1, LANCL1, THBS2, SOX12, SLC35D1, MYO5B, KSR2, TEC, TMEM39A, RPN1, TUBA1C, WDR41, HSPA1B, SIRAL1, BORCS8-MEF2B, SUPT3H, AP1S3, METTL25, SOCS4, HERC4, YWHAH, SCUBE3, KPNA5, RABGAP1L, GLT8D2, PRKD3, MOSPD1, LRRC57, VWA5A, ANKRD6, SUSD2, BEX2, ACOT11, NPTXR, BHLHE40, CENPH, TMBIM1, KCTD16, TBC1D2B, REG3G, SKIDA1, TGFA, ETF1, GRAMD1C, ANKRD50, STAT1, LITAF, ACOT7, IKZF2, SLC31A2, MTR, PPID, GNB4, CCNYL1, DOCK1, SIGLEC8, FAM124B, ANXA4, PRSS22, LRATD1, PUDP, UBQLN1, GJB3, ABHD18, ARHGEF7, CDAN1, TRIM34, SC5D, ANKIB1, MYH3, PPM1L, ANO6, BAG3, CNDP1, ERAP2, PLPP1, MYO3A, CALM1, RRM2, YBX1, PSMD12, GARNL3, ZFTRAF1, FOXO3, FAM20B, AASDHPPT, MET, FRAS1, STK32B, DZIP3, DEPDC1B, CA12, RUSC1, CLDN8, PEBP1, ATF3, AK1, NR4A3, DUSP5, TRANK1, TCFL5, KIF1B, LNPEP, ZNF572, SLC30A4, PARD3B, ADAR, LHFPL2, TPT1, MARCHF3, PAX2, TMEM25, AK3, PACS2, WASL, ZNF445, CFAP69, PLK4, RAC1, ITGAV, KLF15, SINHCAF, NRIP1, UQCRQ, HEBP2, CLIC3, SH3BP5L, MZT1, B4GALNT2, FBXL2, TRPS1, ANXA8, TSPAN31, DOK1, HIBCH, DCLRE1C, HPCAL1, HS3ST5, FAM169A, EFNA5, CACNG5, MAFF, MICU3, FZD1, ANP32A, GALNT1, PLCXD3, ZNF879, SOD2, ARPIN, PTRH1, TXNDC17, CLMN, AAGAB, PER3, CNTRL, SLC7A6, IFNAR1, RASSF2, RORA, CEP350, MALT1, TRAPPC12, MED13L, PSMB4, HDAC9, ZNF438, DPY19L1, SEMA3D, RESF1, MDGA2, DCAF10, MTURN, LYSMD4, REEP5, KCTD7, NDST3, GPR83, CRYBG2, ZNF710, ANLN, ZNF12, LARP1B, NDFIP1, UNC5B, KBTBD2, PCLAF, RASL10B, SEMA4A, SCNN1B, CD109, CYFIP1, REXO2, PCOLCE2, HDIP1, OPN4, BIRC5, B3GALNT1, ACO1, TSEN15, DYNC1I2, PFN2, GMPR, BCR, EVPL, BBS2, GRIN2A, ZNF462, ATR, ST3GAL5, CMPK2, SSR3, FBXO28, SOX4, UBE2D4, TPM1, SLAIN1, FGFR3, AGBL2, PC, PPP2R2C, IFIT2, JUNB, PPP1R14B, TDP2, CLCN4, C17orf100, LONRF3, SETDB2, ZNRF1, STAT2, PPT1, SLC6A15, HMOX2, NMB, RIC8B, SENP2, ECI1, MSH6, SEC14L1, TLCD3A, CAB39L, TMEM72, EVC2, ENOSF1, CNIH4, INAVA, GMCL1, PLCB4, ZNF750, SCARA3, MTRR, TMEM100, KLF4, CWH43, ZNF91, ENC1, MTMR4, CSGALNACT2, SRI, ECHS1, PCYT1A, DUSP6, ADCY7, NOD1, KIF16B, DMTF1, PLEKHM1, PLEKHG1, TMEM106B, ASPM, DEFB1, RTTN, PSMD7, FBXL4, PGAP6, EFL1, CRAMP1, TOR1AIP2, IL1RAPL2, TIMP1, KIF5C, KANK2, LDHA, DENND4B, TOP2A, CRY1, TMEM243, TBC1D8, MEP1B, CEP250, ZRANB3, ELF3, OTULINL, MAP2, PSMD2, PTK2B, SLC30A2, CLN3, MKKS, DSC2, CSK, SLC16A1, BPGM, NRG1, NIPA1, ADAP2, SRD5A1, THAP6, CCT6A, GAB1, FMNL3, TSPAN6, PDE3A, SMOC1, RSAD2, RUSC2, DDX19B, NCAM1, HADH, INO80C, OR13F1, CASD1, NR3C1, NPR3, CBX6, PRIM2, PHACTR2, ARNT2, MLKL, PIGA, RGS12, ISY1, SNX25, PHTF1, APOBEC3H, ZNF208, FGFBP1, ACOD1, UPP1, CSGALNACT1, FRG1, TMEM141, ITPR2, FAM120A, DRD1, PDLIM3, FBF1, SIGLEC10, CCDC25, KLHDC8B, PLS3, TP53BP1, PATZ1, PLXDC1, ADIPOR2, NTAN1, LAS1L, ZFP14, PRKAG2, HARS1, TRMT9B, PIK3IP1, AZIN1, ARHGEF26, CCDC89, MUC1, ELOVL5, ANGPTL1, UBTF, FZD6, KCNK6, KPNA2, IFT140, ZBTB4, SLC1A3, IFRD1, BAG2, CD320, NR2F1, ACER2, LGMN, SATB1, P2RY2, BCAR3, PRKCE, SNX33, CYP26B1, CREBRF, TCEA3, ABCB7, HOOK1, CDC42BPA, SNX2, PXYLP1, SLC2A12, FPGT, RAB19, AGK, STOM, PROSER2, TIMP2, ANXA5, ANKHD1, HDAC4, ATP13A3, PREPL, SDCCAG8, GPT2, CREG1, AFMID, SNRPF, ITGB8, EPM2AIP1, POLE4, SEC23B, PHLDA3, DPP9, AGGF1, EPHA1, SPRY1, CTPS1, HK3, ST7, PQBP1, KATNAL1, AOAH, AIRIM, ADD1, ADAMTS20, NOTCH2, MGAT4D, EZH2, SULT1E1, FAAH, CHP1, TKT, CAMK1, MTMR12, MRPL33, BTG3, STON2, BOC, LGR4, SMARCA1, ZFYVE16, GMDS, DUSP1, SYNJ1, CAPN2, ATP11B, RIOX1, ESYT2, EMG1, RASA1, AP1B1, PLAUR, BACH1, PTGES3L, POLR2H, CASK, ARHGAP39, PPP2CA, CNTNAP2, DUSP18, ACP2, HSPE1, PPP4R4, MAP2K2, STEAP2, ZNF331, SMAP2, OPTN, ZNF248, TJP1, ARL4A, STIP1, INSR, TTC39B, PCDH17, SH3BP2, EML4, GSTP1, FHOD3, ATG2A, PEX11A, CYP20A1, SLC35A3, ISCA1, PSMB2, DIPK2A, CDH17, ACP5, HSPB8, ZNF177, NPNT, FDFT1, PSMD5, ELAPOR2, ERRFI1, SPINK9, CLIP1, KCNK1, ATP6V0A1, SERINC2, KBTBD11, NUDT9, SIX4, DYNC1I1, ZBTB47, CLDN3, NCAPH, ELOVL2, CCDC82, MBD4, BLCAP, SPC24, HPGD, DHX58, C6orf62, STAT4, CEP85L, ERP44, MALL, ORAI3, CIRBP, PRR15L, PSMF1, APBB1IP, IFI6, WWP1, AADAC, SLC25A30, TMEM171, ITPR3, PTGFR, ATF4, CRYGS, ZNF852, ITPRID2, DOT1L, STAP2, TCP1, MAP2K3, GJA1, DLL4, ZNF461, TRAF2, GK, PITPNM1, MYDGF, HK2, HMCN1, ARHGEF28, ARPC5, FAM185A, EVC, XRCC4, CITED2, MAP2K1, CYCS, FAM199X, TRIM45, MPHOSPH9, SEC22A, NTRK2, LRRC59, IL20RA, ATP6V0A2, TPD52L1, SERPINE2, USP1, IKBKE, PRDX6, AGRN, CUEDC1, KNL1, PSMA3, MFSD2A, VKORC1L1, GATA2, SUCLA2, TRPV5, NR2F6, KCNN4, MEF2A, ZNF532, HMGCS1, FZD7, RPL14, UIMC1, EIF4EBP1, MSANTD4, SACK1B, EIF2B2, RAB11FIP3, ZNRF2, FBN2, DNAJC3, LAMB3, HOXB8, DUSP4, SRSF11, TRIM5, RNF144B, ZKSCAN7, CASP2, EXOC1, SCCPDH, SPTSSA, METAP1, RPS12, ADRA2A, SYNE2, ZNF345, ASIP, ABTB3, WDR12, VANGL2, SALL1, IFITM3, OTUD6B, TFPI2, DBN1, RTCA, UXS1, IKZF4, SIGLEC14, CLIP4, DUSP22, KIF23, F2R, GALNT3, INHBB, ZNF835, VCP, ALPK3, USP43, FTO, N4BP1, FBXO34, HSP90B1, PTK6, SESN2, ODAD2, GRIA1, PSMG2, AMMECR1, EEF2K, ABL2, PPDPF, LRRC37A, STOX1, STIL, AKAP4, BASP1, NFKB2, AKIRIN2, SHROOM2, CTNS, PLA2G7, SENP8, MTMR8, BABAM2, FPGS, RREB1, MDC1, C12orf57, KIF20A, TMEM63C, RALGAPA2, HMGN5, DGKH, STXBP1, GPRASP3, SLC30A5, ACTA2, NME2, HOXA5, SULT2A1, CDKL2, VASP, PHF11, CHD6, NCLN, ANKRD29, COL12A1, QNG1, DDR1, FSTL4, ANK2, AP1G2, DUT, EFHD1, BDKRB2, ALS2, GNG2, H2BC26, CENPS, STAT5B, TMEM35A, POFUT3, KLHDC7A, PCK2, NT5DC3, SLC9A2, PNPLA3, UFM1, SOCS6, ZNF862, C10orf88, UBN1, MTCH2, SH3GL2, LDOC1, MYH9, PPP1R15A, TALDO1, VTCN1, DIPK2B, MAPK8IP3, TLR1, SPTY2D1, AP1S2, ADAMTS4, GDAP2, PLAGL2, NOL10, GJB5, CD9, SDC4, MCEE, PSME4, FAT1, EPB41L4A, PNRC1, OAS2, PRRG1, HSPA8, ATP6AP2, BUB1B, LOC102723996, ALDH5A1, BCL2L1, CDK7, NIPA2, HSD17B12, DDX52, CYFIP2, SERPINB8, RCSD1, CKAP4, PRKX, SHROOM1, A2ML1, LDAH, CTH, WDR3, SELENOH, HIPK2, NUPR1, KRT8, PRELID2, C5orf24, RIMKLB, PTCH2, UBL3, HSP90AB1, TM7SF3, CKAP2L, HACD2, ARL4C, MAML2, ABCC9, SAMD12, DST, PKP4, TANK, PLEKHA8, ST14, TTC7A, SERPINB11, BAIAP2L1, LAMC1, NGLY1, VAV1, KLHL18, PHLDA2, SLC25A23, AREL1, B4GALT5, CLIC4, TSPAN11, IL10RB, MCTP2, GSTK1, KCNN3, PRR12, CTDSPL, ADAM9, PSAP, S100G, AMPD3, SWT1, XPC, LRRC8D, MFSD6, CCT8, ATP1B3, VANGL1, PRNP, RNF152, HYCC1, CRYM, SCARF2, GYS1, IL11RA, WDR76, ZNF792, MTARC2, IL1A, FES, OPLAH, NAPSA, USP2, CYB5R1, INTS15, TTPA, S100A12, WDFY3, ITGA6, SEL1L3, C19orf44, TAF9, MISP, ITPRIPL1, DDT, MEGF8, NFKB1, RBKS, MTFR1, CMPK1, TNFRSF10A, MACO1, TOR1AIP1, MFAP5, WT1, RNF141, SLC27A6, MYCL, IFT57, KCNQ3, IGSF10, DDX47, HDC, RAB11FIP1, IFT70A, SLC35B1, USP32, CSNK1G3, NEMP2, METTL9, CDR2L, CLU, RAB31, FGF7, CPVL, MVD, MBNL2, VAMP2, SLC15A1, SOD3, LZTS2, MARCKSL1, KIAA0930, TMEM47, WIPI1, NPAS2, FGF9, RELL1, PDIA3, FLOT1, TTC39C, CMTR2, DDHD1, ITPRIP, SEPTIN8, PHKA2, ODAD4, RARS1, FBN1, CYP26A1, BACH2, LMO7, JADE2, TCEA2, RRAGD, PGF, NHERF1, STON1, MKI67, DLST, ERC1, PRKACB, ADAM12, UGT2B4, C12orf75, TMEM131, ITGA3, NCALD, PECAM1, FHDC1, TOM1L1, ALG10B, TMEM242, EPB41L1, PACSIN2, ARHGAP22, WDR45, CLDN12, SLC5A4, DCDC2, NRBP1, ATP6V1B1, PDGFC, DHCR24, VOPP1, ZSCAN29, EMP1, ARSL, MPDZ, SHROOM3, ARHGAP32, SLC9A4, IL18R1, PELI1, MNT, PPFIBP1, CYB561, LOC400499, UMAD1, ZNF182, TTYH3, ABRACL, B3GALT2, STAU2, ITGB6, SYNGR1, RNF149, RGS14, OAS1, GPA33, COL17A1, RNF34, ATP5MC3, SGO2, MUC4, CLDN4, SEC61A1, TMEM161B, SPIN1, B3GNT7, C6orf132, NDEL1, ATP13A5, NGFR, EMC2, TMEM79, PRDX5, IER5, RNF41, BCL6, CHIC2, OSTC, NUSAP1, ID4, ATG4D, C14orf132, SCAI, TPCN1, ITGB4, PREX1, USP18, NAAA, ADAM17, SEC11C, ZNF618, PRPF4, ABI3BP, FANCC, PCNA, TMEM158, TXNRD1, SLCO5A1, SLC19A3, FIRRM, MAP3K1, ZHX3, RAB3IP, ARPC3, TSPAN8, CLYBL, CDHR1, SNX7, MXD1, ADAMTSL1, TLR6, S100A8, STEAP4, ABR, NFKBIA, CKS2, SRBD1, NUP188, CENPV, DTL, KRT19, FHIP1A, HYOU1, SPX, S100A9, SOWAHC, ARMH4, ACTN4, SPOCK3, TNIK, DLX6, LAMA3, E2F8, SLC25A29, PIK3R5, PAFAH1B3, MPP4, CDH1, NAB1, LASP1, EHD1, PPP6R1, ZNF280B, TPX2, ICE2, TNFAIP3, DPY19L4, SIAE, EIF5A2, AVL9, ERBB3, COG7, KCNMB4, AMACR, LNX2, RNF43, DPAGT1, SLC25A20, TBC1D1, SEMA4B, TMEM201, C21orf91, GNE, MISP3, MAPK4, SGSM2, COG6, UNC93A, GEM, CLDN1, TECTA, ELOVL4, NFIX, ZNF185, RALGPS2, LIG3, HOXA3, ATP13A2, TAX1BP3, NMNAT1, ZMYM3, TARS3, TAFA4, CDK2AP1, MCM4, ERO1A, FAM174A, FAM241A, TPM4, CISD2, NELL1, BACE1, PTPN12, REL, GFOD2, IRS1, TMEM139, PDCD1LG2, GYG1, CFTR, RIGI, FBXW10, ERN1, ARL1, CCT3, SESN3, AKR1B1, STK17B, STK26, RFX3, CNTNAP5, YIPF5, CENPF, PIGR, ZNF432, FXYD4, VDAC1, CKAP2, PHGDH, NEURL1B, TEX2, DNAJB9, ACKR3, HNF1B, B3GLCT, CHLSN, HMMR, CACNA1D, FAM110C, PPP1R9A, UBASH3B, VLDLR, DAPK2, ZNF35, SDF4, TRPM6, A4GALT, OVOL1, FLNB, QKI, SALL2, ZDHHC13, NUDT7, ABHD6, GTF2A1L, ZNF516, SQLE, GBP6, PCDH15, CORO6, STX7, NEBL, CDK1, HUNK, UBE2J1, CCNG2, BEX3, OLFM3, SCPEP1, SFMBT1, HS6ST1, LEO1, NIPAL2, SLC6A9, ZCCHC14, ATP1A1, MPZL1, PTPN3, UBXN2B, DHRS4, MARCHF1, RNF19A, PTGR1, RGS17, PYROXD1, H2AC14, OSBPL3, LOXL2, CDC27, RNF183, TMEM54, ARL6IP1, UPK3A, CRIM1, TMEM116, HELZ, RNF125, INVS, TTC36, HBEGF, RNF24, UBP1, AQR, MDK, FKBP4, CDADC1, PKDCC, PLIN2, CYP7B1, SELENOS, HSPB1, NPL, LARGE1, PIGQ, BCL2, P3H2, PTGFRN, H3C14, VRK2, ENPP4, NISCH, ORAI2, LGALS3BP, PLAGL1, EPDR1, SRP9, COTL1, CHL1, NUDT2, BORCS6, GPR39, LPCAT2, ELOVL6, SGK1, CCDC15, CFI, MAOB, DLX5, RAF1, ZNF418, HCN3, VPS37C, ORAI1, AS3MT, C1QB, ORC2, MID1IP1, PCTP, FAIM, DDX54, RUNDC1, LMBRD1, SH3BGRL, COLGALT2, TOP2B, RASSF10, FRK, NACC2, WNK2, PSEN1, OBSL1, EYA2, NR1D2, COCH, MAP9, JAZF1, PCDH1, CLTB, IGSF5, ULK4, TCEAL4, ST3GAL2, PLLP, SMARCA5, FBXL12, FAM149A, PTGER2, SUOX, GPX4, ATP2B1, PXMP4, SRGAP3, MUC5AC, METTL17, IFIT1, PTDSS1, SGK3, HTR1D, RBP4, SURF4, MARCKS, TMEM64, DENND4A, CIT, BOLA2B, S100A14, MLF2, SCAND3, F11R, MDH2, ZNF608, ZC3H12A, DHRS3, DCLRE1A, GABRP, CCN4, WLS, HSPA12A, MYO9B, GAPDH, RACGAP1, PTGES, CASP3, LPIN1, SERPINB7, IL17RD, TMED1, MAP4K4, KLHL7, SLC3A2, CAB39, PSD3, AGO4, ZW10, PDPR, IRF2, VGLL4, ENPP5, MAL, GPR160, DLGAP5, TYSND1, REPS2, TRIB1, PLCE1, KIF3B, HHIPL2, MFSD12, SH3BP5, EDRF1, MKS1, ACYP1, HEYL, SHQ1, DEF6, TINAGL1, SLC2A1, NDRG2, ELF4, SAMD10, ARHGAP18, PTPN4, FA2H, SMARCAL1, GNPNAT1, EDNRA, SNX18, PWWP3B, GPR153, GREB1, MST1R, FOXN2, CLIC1, MT3, MT2A, H2AJ, STEAP1, PRRT3, THNSL1, PGCKA1, MBOAT2, SLC6A8, PPARGC1B, CKMT1A, ZSWIM4, ZBED11, RRN3, SLCO4C1, ZSCAN9, ASMTL, ABCA5, PRDX2, FOSL2, IFI44, CRB3, OXTR, CSRP2, TNKS, EIF2AK2, DENND1A, PLPP2, IFNAR2, CACHD1, MAX, SHCBP1, FKBP11, ZBTB37, MPPED2, RTP4, CHM, FOSL1, IFI27L2, UEVLD, CBFA2T2, DKK3, LRRIQ1, MTERF1, C6orf89, DIRAS2, RAI1, MC5R, SQOR, RGMB, MARVELD2, NFIB, GIPC1, MSX1, ANKRD66, SRGAP1, IL24, WDR81, SMAD7, TLR4, CDC42EP2, STK17A, C1orf159, SETBP1, NSG2, H2AC16, IRAK1BP1, NDE1, CC2D2A, C4orf46, TRPM3, AARS1, ITGAM, SLC25A5, SORT1, KBTBD6, RGS4, RWDD3, GDI2, KIF11, ZNF84, SIPA1L2, PSMA6, MYO1D, TNFSF10, WDR35, RPE, PIEZO1, FAM3C, ENTPD3, HLTF, FLRT2, ARHGEF38, INSIG1, PHKA1, AFG2A, RNF128, CD46, EOLA1, KNTC1, WNT2, KRT18, ZER1, PJA2, SRPK2, LRRC40, C1orf116, SLC35A2, SLC60A1, MIOS, PLSCR4, LRP10, IKZF3, PNP, GNS, NMRK1, TRPV3, ETV1, RHOD, LZTS3, AKAP1, GREB1L, AACS, SLC27A4, ECM2, CTBP2, LGR5, SLC25A6, SLC39A2, ANPEP, RELB, SLC10A3, WNK3, LAPTM5, FOS, GNAQ, PPTC7, AP2B1, ZNF652, SLC52A3, C9orf72, DYRK3, BIRC2, S100A16, IFI30, SH3BGR, FSD1L, MRS2, AMER1, CELSR1, P4HA1, TMEM50B, TMEM86A, TRPV6, CALU, MYO1C, CDK18, BBX, SKIC3, MCCD1, ALDH7A1, UNC13D, MCOLN2, RPS6KA3, CTSC, SRP54, CD99, CPT1A, MCM3, JPH2, MFHAS1, FAABTP, TBC1D30, ABCA2, PIK3C2B, CLUH, PIP4K2B, ZNF665, TMEM63B, ICA1, PLAC8, ACVR2B, CADPS2, GDPD3, RPS23, LGALS9, CHKA, RAPH1, ZBTB25, PLCD1, USP38, ENAH, TPMT, LDHD, CEP20, ZCCHC2, FGL2, USO1, PBK, FAM43A, SERPINB2, DMTN, ZFP90, STAM2, ZBTB17, AGPAT3, PTPN2, GRHL2, KIAA1191, SEC63, PRDX1, ZPBP2, ALDH9A1, KLF5, RCAN1, SLC46A2, ACAA2, TAF5L, DHX57, NANS, CDC14B, EGF, CDV3, DSG2, NIT2, PGLYRP2, ZNF420, XAF1, IRF2BP2, S100A13, CLEC2B, MAP1B, VCAN, MVK, KDM2B, UNC13C, ZBTB7C, RAB3D, ERICH3, HSPD1, GRHL1, GPM6A, WDR17, ATP6V1C2, JUND, LDLR, LY9, MBIP, QSOX1, ASXL3, IRF9, SNX4, BCAT1, CCDC68, CHI3L1, LRRC1, CELSR2, CCR8, PIK3CD, MCM8, RMND5A, ZNF649, SNX10, PLEKHG6, TMC7, NET1, CCNC, GGACT, LRRK1, DNASE1, WWC1, OSTM1, ALDH1L1, BMP2K, PCLO, RFC2, TSPAN12, NADK2, S100A2, ERBB4, LCORL, GPR161, SYT7, SEC11A, RAD17, SPECC1L, IFNE, TBK1, ADGRL1, MMP8, KIF26A, ORMDL3, JMJD4, PEA15, SLC15A2, ESR1, CXXC4, SRSF12, SLC4A11, GADD45B, IQSEC1, SLC25A3, OBI1, ITPK1, PFN1, SCNN1G, SYT17, ALDOA, TMEM9, IFNLR1, KCNC3, NLN, TWSG1, HIP1R, TSPAN15, CDC34, CAT, CYSTM1, LPAR3, CTSV, SUCO, RAB8B, SYTL2, TNFRSF1B, FZD3, PCYT1B, SLC24A4, CDK2AP2, HSPA4L, LMNB2, PDLIM1, IL27RA, PNPLA7, CLCN2, MVB12A, MYH7B, INTS4, SOX13, KCTD1, STRADB, MARK4, PAIP2B, HIPK1, L2HGDH, TCP11L2, MSX2, ARHGAP17, GPR180, SLC12A2, EVL, ZNF333, NREP, CCDC80, SEPTIN4, NAA35, TNS3, S100A7, GRIP1, HPS3, TNFRSF21, LIMCH1, WDR59, FXYD3, ACSS3, GALNT10, GCLM, MT1A, TMEM45B, PRKCD, NFKBIB, HOXB6, PAM, UHRF1, EIF4E, IL1RAP, RPS6KA5, PSAT1, CEP128, ABCC1, CD24, RFESD, RND1, GSS, MACIR, NECTIN4, TTC13, PTGDR2, CNST, TMEM107, MEST, BCAS3, ORMDL1, PANK3, HEPACAM2, GLT6D1, WNK1, DIRAS3, IRAK4
Column: 12864_2018_4855_MOESM2_ESM.xlsx-LE-Hsa_Gene_symbol

Genes (207): RPN2, CD55, SCNN1G, UNC93A, MUC6, CHP2, FXYD3, TMEM79, STEAP4, ATP10B, RIMKLB, OXTR, MGAT4B, KCNJ2, RIMBP2, SCNN1B, AKAP6, LHFPL3, IFNAR2, CD14, PRAG1, RORA, ARSL, PRDX6, FCGBP, LYZ, TMEM47, IL10RB, ICA1, FAM13A, ATP1B3, GRIK4, AKR1B1, EPM2AIP1, SCPEP1, SMIM22, S100A12, CDO1, RASL10B, EIF4EBP1, HACD4, SLC39A7, ARHGEF4, ACOD1, EMB, GATM, ABCG1, DMBT1, ERC2, MAP3K7CL, TMEM243, RFESD, JPH1, TCN1, SH3RF2, TIMP1, TRPV6, EVC, TUBA4A, TTYH3, FOXQ1, NTN4, ID1, LIMCH1, SLC5A6, IFNGR2, NUCB2, RGS4, STEAP2, HM13, DNAJC12, CYP26A1, ANXA8, GJB3, SULT1E1, SLC27A4, RAVER2, SPC24, CASP3, MISP, C5, P4HB, SLC1A1, LAMA3, TMEM139, TMEM171, ST14, GALNS, LAMC2, LPAR3, MET, B3GALT2, CBX6, ZSCAN31, AFMID, PDIA3, TRPV5, PLS3, COL17A1, CDC20B, B4GALNT2, BAG1, RMI1, FZD1, RPL14, IFNAR1, ENPP1, AMMECR1, ABI3BP, SMOX, ATP6V1C2, TMEM35A, CENPK, RRAGD, NMB, CDH17, HAP1, BAG2, TIMP2, RSAD2, IGSF5, TPMT, S100A8, NEBL, SLC18A2, MUC4, SLC7A5, AZGP1, MPZL2, ALDH2, GREB1, PRDX4, HK2, CEBPB, CGNL1, GLCE, ADAMTS20, DHRS4, STOM, PDIA4, TLL1, S100A6, VNN2, FRK, MAL, DNAJB9, CLDN22, FXYD2, SMAD3, RRN3, UGT1A6, XDH, PSAT1, ETV1, ITGB6, GALNT4, SERPINB5, ST6GAL1, LAMB3, DUSP4, MPEG1, ABHD6, PDIA6, MYCL, SERPINB7, HKDC1, OAS1, SLCO5A1, CYFIP2, DUSP5, TACR1, ZMAT1, RBKS, FGL2, LRRC75A, SEC61A1, PLCXD3, SOD2, S100A2, PGLYRP2, FABP4, ID2, CDH20, TOP2A, VTCN1, GLB1, S100A9, PHACTR2, BAIAP3, FGF7, SLC39A11, MRS2, GABRP, PTGR1, CDHR1, ANXA5, ID4, SLPI, UBE2C, UBASH3B, PFKP, MMP8, NPTX1, SERPINB2, SLC4A4, CFI, OAS2
Column: 12864_2018_4855_MOESM2_ESM.xlsx-GE-Ssc_Gene_symbol

Genes (225): CBX6, ETV1, NMB, CYP26A1, AMMECR1, PRDX4, LYZ, CD55, ANXA5, P4HB, UGT1A6, ERVV-2, SLC39A7, SH3RF2, SLC39A11, MMP8, CENPK, CGNL1, FAM13A, LPAR3, CHP2, GATM, LAMC2, TOP2A, SERPINB5, LHFPL3, TMEM243, OXTR, RPL14, FZD1, RORA, ABHD6, MUC4, SLC5A6, STEAP2, LCMT1, SLC7A5, VNN2, RRN3, AZGP1, CDC20B, DUSP5, EPM2AIP1, EVC, GJB3, LRRC37A, ANXA8, NUCB2, SMIM22, TMEM47, MAL, CFI, STOM, TMEM171, ERC2, OAS2, LRRC75A, PDIA4, GSTP1, CDO1, S100A6, SLPI, S100A9, CDHR1, SERPINB2, LAMA3, HAP1, FGL2, GABRP, TIMP2, DNAJC12, CD24, UNC93A, TRPV6, CD14, UBE2C, IFNAR2, RIMBP2, B3GALT2, CEBPB, MUC6, ID4, SCNN1G, MISP, RASL10B, ID2, SPINK9, MPEG1, TPMT, CYP26B1, CDH20, EIF4EBP1, S100A12, DHRS4, NPTX1, IDI1, HK2, RPN2, ATP6V1C2, JPH1, TCN1, RAVER2, SULT1E1, IFNAR1, IL10RB, ABCC4, PHACTR2, OAS1, ADAMTS20, ITGB6, CASP3, C5, SCPEP1, FXYD3, ACOD1, EMB, ZMAT1, ARSL, TRPV5, COL17A1, ABI3BP, GLB1, PDIA3, TUBA4A, SEC61A1, ALDH2, SERPINB7, SLCO5A1, B4GALNT2, IGSF5, SMAD3, GALNS, S100A2, PSAT1, CYP4F22, MAP3K7CL, C2CD4A, PLS3, FOXQ1, FRK, TACR1, STEAP4, FGF7, BAIAP3, GREB1, CYP2C18, SPC24, ST14, SLC18A2, HACD4, TMEM35A, FXYD2, XDH, RBKS, LIMCH1, ZNF879, SLC27A4, CYFIP2, TIMP1, SLC16A1, PDIA6, DUSP4, ICA1, CDH17, RMI1, PFKP, LAMB3, UBASH3B, OR13F1, SERPINB8, SMOX, PGLYRP2, TLL1, IFNGR2, KCNJ2, RSAD2, MYCL, AKAP6, BAG1, TTYH3, BAG2, PLCXD3, HM13, SPINK14, AFMID, ST6GAL1, CLDN22, GALNT4, AKR1B1, ATP10B, ABCG1, TMEM139, SCNN1B, MGAT4B, SLC4A4, PRAG1, S100A8, CYP4B1, GLCE, DMBT1, DNAJB9, RRAGD, FCGBP, RGS4, ATP1B3, NTN4, GRIK4, ID1, MET, FABP4, MPZL2, NEBL, HKDC1, PTGR1, PRDX6, VTCN1, ARHGEF4, SOD2, ENPP1, RFESD, ZSCAN31, MRS2, TMEM79, SLC1A1, RIMKLB
Column: 12864_2018_4855_MOESM2_ESM.xlsx-GE-Hsa_Gene_symbol

Genes (504): HMGCS1, AACS, NSG2, IGSF10, EVC2, FDPS, ST6GAL1, ZBTB7C, CACHD1, RDH10, UPK3BL2, RAB3B, F13A1, SERPINA11, RAD21L1, SLCO5A1, LPL, HACD2, PGF, BACE2, FREM2, ADAMTS5, FBN2, SVEP1, COPS9, GPD2, MDH1, SULT2A1, SLC6A2, PHYH, NAAA, CDH17, SALL2, LAMA3, GNG2, BEX3, STEAP2, CNOT2, CD99, NOL10, SALL1, NMU, LAMB3, ABCC4, OTULINL, CYFIP2, SLC18A2, ANXA5, EYA2, WNT5A, RIPOR3, SLC2A13, STX7, PLCH1, KCTD1, PTGS2, TRIM16, OXTR, SPATS2L, SLC44A4, WDR72, PKHD1, GABRP, SCARA3, PCK2, ST6GALNAC2, UNC13D, ZNF462, TFCP2L1, NFKBIA, KRT8, TC2N, SMOC1, IL24, ADA, RORB, RRAGD, CREG1, TFPI2, EGF, EBF1, FUCA2, RUNX1, FDFT1, DFFA, LZTS3, MNMIP1, LRFN4, SLC60A1, PDGFC, ALG10, CHP2, ENPP2, FRMPD4, MAP1B, MMRN1, CA8, DOP1B, SLC4A4, PELI2, KCNJ15, DIRAS2, VNN2, CLDN8, SERPINB7, ANXA8, GCNT1, SEMA3C, SLC6A15, TCTN3, DNAH5, ARID5A, HSPA2, LGR5, MISP, SCAND3, ANPEP, SOSTDC1, TGFB3, ATP6V0D2, EVPL, CACNA2D1, SLC7A9, FXYD4, PIGR, FGF13, EPHA3, MPPED1, SLC37A2, UBASH3B, COL12A1, FGFBP1, CYP51A1, TAGLN, PAX2, TMEM72, STK39, RAB26, CD14, PPEF2, FMO1, NEO1, SRGAP3, GALNT4, ADRA2A, DMD, TMC5, PGAP4, SYNGR1, KDELR2, SLCO2A1, MYZAP, CA12, EPPK1, CHRNA7, RCN1, LIMCH1, SERPINB6, GUCY1B1, FKBP7, UGDH, SLC2A8, SPOCK2, STOM, STARD4, KRT7, UAP1, ZNF608, ST3GAL6, FAM43A, ANGPT2, LARGE1, KCNN3, GMPPB, SCN3A, RNPC3, SPX, NPNT, MPDZ, HOXB6, SLC28A2, GLRX, SULT1E1, CHL1, MSMO1, OAS2, CEP128, EVC, AGTPBP1, NTRK2, CAMK1D, CLDN1, THBS1, TOPAZ1, APOD, RTTN, CPED1, MRPS26, FRRS1, PAK6, TSPAN8, PDK4, PCLO, INSIG2, SHF, COCH, PIGB, TLCD4, PLS1, SLPI, PKDCC, MDK, DPYSL2, ID2, SLC39A14, P3H2, AMACR, BSN, IL1A, ENPP1, RIMKLB, CLIC3, SYT17, ALDH1A1, LGI2, MTCL2, CLCN4, REXO2, DHCR24, POFUT3, SESN2, HSD11B1, AGR2, TMEM214, MCUR1, SLC2A12, DBI, RGS4, MCCC1, DEFB1, GPR83, PSPH, AASS, TNS3, ANGPTL1, IL1RAPL2, GLIS3, S100A8, EPHA4, SELENOW, SPP1, DCC, EDRF1, PAIP2B, ANOS1, F2RL1, AFAP1L2, ID4, BMP4, STXBP1, BZW2, LDHB, ADCK5, HDC, ZNF599, SEPTIN4, PITPNC1, INHBB, KIF26A, ATP6V1C2, CBX6, CCKBR, PAPSS2, TNC, LDLR, LYVE1, NAALAD2, AMER1, MGP, ANK2, LACTB, HAP1, ZNF750, C4A, SLC4A11, GRIN2A, GALNT10, ACKR1, SLC6A9, STUM, S100A9, SOCS6, SCARA5, SNCA, HMGCR, AQP1, IFNAR2, SPAG1, SLC30A4, GFPT1, UNC93A, PMP22, S100A16, SIGLEC14, SLC2A3, NUPR1, TARS3, VWA5A, HOXB8, ABCG1, NUCB2, HPGD, FRAS1, SCD, PLS3, CTSC, MORC4, ACOD1, PLA2G4A, CPVL, ZFYVE28, ITGB4, STC1, STEAP4, CP, EFHD1, TSPO, SGPP2, SLC28A3, IGSF5, ACKR3, PLCL1, ERBB4, SMPDL3B, KCNE3, CAPG, SLC46A2, NOS1, KCNJ5, NTNG1, KCNMB4, BIRC3, TRPV3, IL20RA, SNX18, TRPV5, TACR1, NBEAL1, SLITRK4, VSIG10, MALT1, SPON2, BCAT1, STON2, ERC2, SEL1L3, ASXL3, TRIB1, RXFP3, SLC8A1, RUSC1, ABCA2, SCNN1D, CLIP4, SLC6A6, ASAH1, ADGRF1, RASL10B, TMEM9, ATP6V0A1, EDEM2, EPB41L1, CYP26A1, ALCAM, SOX13, KCNA6, RRBP1, ANKRD22, RNF144B, SHC3, PGLYRP2, ARNT2, PNPLA3, IL33, FBXW10B, NR3C2, MTR, C3, ARFGEF3, FGL2, KRT18, CXCL16, IKZF2, NDP, EDNRA, PECR, PSAT1, MTMR8, NDST3, TLL2, SCPEP1, CCT6B, WFDC2, ZBTB46, ABCG2, DHRS4, CRIM1, PLCB1, WLS, HUNK, SLC9A4, CYP7A1, SLC19A2, IL18R1, ADAMTS20, DUSP4, TCEA3, SQLE, SLC6A8, EPS8, EVL, SLC31A2, PTPRQ, GAB2, ANKRD6, TENM3, STK26, ABCA1, ATR, SERPINB2, FSTL4, SLC25A24, CRYAB, ATP6V1A, SLC24A4, S100A12, GARNL3, CEMIP, DMBT1, TNFRSF21, PRDX1, PRR15, SH3RF2, ZNF577, ARSJ, PRUNE2, SLC52A3, PCDHA11, NXNL2, OAS1, AGAP1, MFAP5, TMEM165, IL17RD, PLA2G15, BEX1, LDHD, SSUH2, PDZRN3, PEBP1, CHRDL1, ENOSF1, DPAGT1, DST, TENM1, MFSD2A, KCTD16, ARHGAP18, TRPV6, PROX1, RPS6KA5, MAP2, EMB, PTGDR2, SELP, CKAP2L, TMEM185A, TIMP1, KCND3, ATP8A1, DCBLD1, B3GALT2, ENTPD1, EDNRB, TLR4, GNB5, GMPR, PPARGC1B, RAPGEF3, ZSCAN2, STEAP3, CHI3L1, B3GNT2, DIRAS3, ATP6V1B1, TM7SF2, IFNGR2, ACTA2, SEMA6D, TRANK1, NANS, MYOM1, TM7SF3, GREB1
Column: 12864_2018_4855_MOESM2_ESM.xlsx-S-Ssc_Gene_symbol

Genes (540): CLIC3, STC1, ANGPTL1, KCTD16, CAPG, MSLN, SCARA5, NPNT, RPS6KA5, PRR15, ALCAM, CTSC, CACHD1, PAX2, OAS1, P3H2, HSPA2, CCKBR, FUCA2, ACOD1, GCNT1, SLC2A13, RASL10B, SNCA, LACTB, SLC4A4, FMO1, TC2N, NAAA, TMEM72, CYP7A1, PPEF2, TCEA3, SVEP1, SIGLEC6, POFUT3, MTR, ARFGEF3, ADAMTS20, LARGE1, TACR1, ITGB4, SGPP2, HACD2, BEX3, SLC25A24, ABCA2, H2AC25, SNX18, ADRA2A, UGDH, STEAP4, ABCB1, BEX2, ATP6V0A1, SULT1E1, MISP, BACE2, DPYSL2, LYVE1, PHYH, SLCO5A1, PM20D1, SOSTDC1, DEFB1, TM7SF2, CPED1, GPR83, SPAG1, FGF13, EPS8, NR3C2, PCDHA3, HMGCR, SYNGR1, KCNJ15, S100A16, AGTPBP1, KCNMB4, PELI2, WNT5A, CHRNA7, PCLO, OXTR, HOXB6, NOL10, SIGLEC8, SEMA6D, CYP26A1, GREB1, MDK, CHP2, CEP128, CHL1, CRIM1, IGSF10, NUPR1, EYA2, SLC19A2, TRIM16, ID2, TIMP1, GPD2, CLDN1, APOD, EDNRA, RDH10, NTRK2, SERPINB2, SCPEP1, STARD4, IFNGR2, FAM43A, AADAC, ANKRD6, EDEM2, KIF26A, STX7, ANKRD22, ACTA2, TAGLN, SLC60A1, S100A9, BMP4, MYOM1, TSPO, ENPP2, CD24, MORC4, MFAP5, SLC37A2, ANXA8, TM7SF3, VWA5A, LDHD, AASS, RNPC3, EPHA3, TRIB1, TENM1, CLDN8, EVC, GNG2, LPL, EBF1, MPDZ, CA12, AACS, DFFA, RTTN, ABCC4, FGFBP1, NDP, OTULINL, TOPAZ1, PGAP4, TNS3, F2RL1, GMPR, OAS2, SCD, ANGPT2, IL17RD, CXCL16, BZW2, UAP1, RRAGD, HPGD, PAK6, PGLYRP2, KRT8, SHC3, TRPV5, ATP8A1, LZTS3, MUC16, PLA2G4A, RUNX1, SLPI, CAMK1D, ENTPD1, CYFIP2, FRAS1, SPINK9, RAPGEF3, C21orf91, KCNJ5, TNFRSF21, SPATS2L, NMU, SLC6A6, VNN2, PLCL1, PKDCC, AMACR, C9orf72, MCUR1, FBN2, ZBTB7C, CA2, CREG1, ARSJ, PIGB, NOS1, IDI1, AGAP1, SLC39A14, ALG10B, ZNF599, STXBP1, TRPV3, SHF, KDELR2, EVL, TNC, GAB2, KCND3, EPHA4, HSD11B1, ERC2, TCTN3, ID4, LAMB3, REXO2, C11orf24, MYZAP, KRT7, COCH, MALT1, TLCD4, IL33, EGF, EVC2, SSUH2, PDGFC, F13A1, PIGR, VSIG10, PEBP1, RGS4, ERBB4, ZNF577, TGFB3, MAP1B, TLL2, FRRS1, FDPS, FBXW10, PAIP2B, GABRP, KRT18, KCNA6, MTCL2, LRFN4, RAD21L1, SLC28A3, C11orf96, SOX13, DCBLD1, TENM3, CYP2S1, IFNAR2, SLC52A3, BIRC3, DBI, GARNL3, ALDH1A1, ZFYVE28, PKHD1, TMEM165, IKZF2, DIRAS2, UBASH3B, PDZRN3, DST, ADAMTS5, SLITRK4, RUSC1, FDFT1, CYP2J2, C3, HAP1, REG3G, CYP4B1, LDHB, CLCN4, EDNRB, FGL2, IL1A, TMEM9, SLC2A14, CEMIP, CHI3L1, KCTD1, SLC9A4, RNF144B, ACKR1, MTMR8, IFITM3, SLCO2A1, PTGDR2, STEAP2, SLC28A2, INHBB, ATP6V0D2, ARID5A, PLCH1, PITPNC1, STOM, SESN2, PRDX1, LGI2, SLC2A8, PSPH, GALNT10, SIGLEC14, STK26, CPVL, SLC7A9, LDLR, STEAP3, NAALAD2, NFKBIA, AQP1, PECR, SLC6A15, INSIG2, MSMO1, ENOSF1, SLC8A1, EMB, LGR5, SQLE, ANOS1, DUSP4, COL12A1, FKBP7, SERPINA11, DHRS4, ZNF750, ASXL3, SEL1L3, MGP, ATP6V1C2, SULT2A1, SPOCK2, SALL2, SOCS6, AMER1, PTGS2, F8A1, AFAP1L2, ADA, SELENOW, PPARGC1B, MMRN1, TSPAN8, DNAH5, ANXA5, CYP1B1, TFCP2L1, GMPPB, B3GNT2, DHCR24, MDH1, CHLSN, IL1RAPL2, RORB, SCAND3, PRUNE2, AGR2, ENPP1, PMP22, CHRDL1, CACNA2D1, B3GALT2, FSTL4, CRYAB, HOXB8, MAP2, SRGAP3, ACKR3, ST6GAL1, DMBT1, CDH17, GRIN2A, RRBP1, SIGLEC10, GFPT1, UNC13D, SPON2, ATP6V1A, ARNT2, RAB26, SLC18A2, C4A, EPB41L1, NSG2, CYP4F22, SH3RF2, STON2, CYP2C18, CYP51A1, RPL14, CCDC3, SLC4A11, SLC2A12, PAPSS2, BSN, ZNF608, PRELID3B, GNB5, PGF, ZBTB46, TARS3, GLIS3, GLRX, EPPK1, NUCB2, THBS1, TRPV6, SPINK14, TLR4, ST6GALNAC2, GALNT4, PDK4, HUNK, MRPS26, SELP, DIRAS3, ATP6V1B1, HDC, SLC6A8, EVPL, RAB3B, MNMIP1, S100A12, SCNN1D, ASAH1, ADCK5, CKAP2L, SLC44A4, DPAGT1, UQCRQ, TMEM214, SPX, SLC6A9, ST3GAL6, NTNG1, SCARA3, SEMA3C, WDR72, SLC31A2, FRMPD4, CD99, RCN1, CP, STUM, CA13, SLC6A2, PCDHA11, SYT17, WLS, TRANK1, IL24, EFHD1, SMOC1, PLCB1, ADGRF1, SLC46A2, PCK2, IL18R1, ZNF33B, RIPOR3, MFSD2A, LAMA3, S100A8, CA8, SMPDL3B, SALL1, ATR, LIMCH1, PLS3, SPP1, KCNN3, STK39, PNPLA3, ABCG1, ZNF462, PTPRQ, RIMKLB, CELSR1, SLC30A4, ABCA1, PLS1, IGSF5, MCCC1, CLIP4, IFITM1, CD14, WFDC2, GUCY1B1, NANS, NXNL2, ABCG2, NDST3, UFM1, GLYAT, CCT6B, SEPTIN4, DOP1B, CBX6, DMD, KCNE3, ARHGAP18, FXYD4, HMGCS1, SERPINB7, TFPI2, UNC93A, MPPED1, PLA2G15, ANPEP, TMC5, NEO1, SLC24A4, ANK2, COPS9, IL20RA, RXFP3, PSAT1, SCN3A, CENPS, DCC, BCAT1, EDRF1, TMEM185A, NBEAL1, PROX1, CNOT2
Column: 12864_2018_4855_MOESM2_ESM.xlsx-S-Hsa_Gene_symbol

Paper: PMC6000939 (part 2 of 3)
